Paper: PMC11210014
Gene lists read by software from the paper's tables and supplementary files (Rummagene). Names were converted to human gene symbols, whatever the organism studied; row order is not kept.

Column: 12929_2024_Article_1054.nxml-Table_1-Gene
Genes (17): BMPR2, RHO, WFS1, NPR2, TOR1A, KCNH2, GABRG2, FBN1, CAV3, KCNC3, SERPINA1, ACVRL1, NF1, SERPING1, SERPINC1, MYOC, ENG
